Source: Rummagene, which extracts columns of genes from supplementary tables. Genes are given as human symbols even where the study used another organism, and not in the table's order.

Genes (6): TSPAN10 ATXN2 OCA2 GNB3 RASIP1 TEAD1
Column: iovs-66-13-9.nxml-Table_4-Unnamed_3

Paper: PMC12514984
